Paper: PMC6888455
Gene lists read by software from the paper's tables and supplementary files (Rummagene). Names were converted to human gene symbols, whatever the organism studied; row order is not kept.

Column: ijms-20-05758.nxml--Competitor_mRNA
Caption: increasing studies have demonstrated the existence of lncRNA-mediated competitive RNA crosstalk in CRC progression (**Table 1**)  LncRNA/miRNA/mRNA ceRNA network in CRCSTAT3LGR5CEMIPPIAS3MACC1VEGFCCDC42SIRT1SP1, STAT3PTENVimentin, ZEB1, ZEB2KLF14RTKNLIMK2USP47YWHAZSHMT2PDCD4MELKp53MYL9Derlin-1Wnt,β-cateninSEC61A1CDK6NF-κB, p38MAPKDNMT3ARUNX2Lin28AKTTGF-aKIAA1199HOXB3KRASCD44CDK1/cyclinB1, p53EZH2
Genes (27): RTKN LGR5 DNMT3A CDK6 SHMT2 MYL9 CEMIP KRAS MELK PTEN CDC42 LIMK2 YWHAZ VEGFC RUNX2 CD44 STAT3 AKT1 KLF14 HOXB3 PIAS3 SEC61A1 USP47 PDCD4 EZH2 SIRT1 MACC1
